Gene lists read by software from the paper's tables and supplementary files (Rummagene). Names were converted to human gene symbols, whatever the organism studied; row order is not kept.

Genes (1821): ABHD11, ABHD16B, ABHD4, ACKR1, ACOT2, ACOT4, ACP4, ACP5, ACR, ACTA1, ACTC1, ACTL7A, ACTL7B, ACTL9, ACTRT2, ADAD2, ADAM30, ADAM33, ADAMTSL5, ADCYAP1, ADM2, ADM5, ADRA2C, ADRB2, AEN, AHSP, AIRE, AK2, AKR1C2, AKR7A2, ALAD, ALDH1B1, ALPI, ALPP, AMH, AMIGO2, ANG, ANKRD33, ANKRD63, ANP32D, ANTKMT, APCS, APEX1, APLNR, APOA1, APOA2, APOA4, APOA5, APOC1, APOC3, APOE, APRT, AQP10, AQP12A, AQP12B, AQP3, AQP5, ARF6, ARHGDIG, ARL11, ARL14, ARL4A, ARL4C, ARMH2, ARMS2, ARRDC5, ARSA, ART5, ASB6, ASCL1, ASCL2, ASCL4, ASPDH, ATF5, ATOH1, ATOH7, ATP5F1D, ATP5MGL, ATXN3, ATXN7L3B, AURKAIP1, AURKC, AVP, AZU1, B3GALT6, B4GALNT4, BAK1, BGLAP, BHLHA15, BHLHA9, BHLHE23, BHLHE40, BIRC5, BLID, BLOC1S3, BLOC1S4, BOD1L2, BORCS6, BRICD5, BSG, BSND, BSPRY, BTBD17, C10orf120, C10orf62, C10orf95, C11orf91, C12orf57, C12orf71, C16orf90, C17orf100, C17orf107, C19orf53, C19orf73, C19orf81, C19orf84, C1QTNF12, C1QTNF5, C1QTNF8, C1orf162, C1orf53, C1orf74, C20orf141, C20orf202, C21orf140, C22orf15, C22orf31, C2CD4B, C2CD4C, C2CD4D, C3orf80, C8G, C8orf48, CABS1, CALHM6, CALML3, CALML5, CAMK2N2, CAPNS1, CAPNS2, CAPZA3, CARD18, CARTPT, CASTOR1, CATSPERQ, CAVIN3, CBLN1, CBLN3, CBR1, CBY3, CCDC107, CCDC154, CCDC166, CCDC182, CCDC184, CCDC188, CCDC54, CCDC71L, CCDC8, CCDC85B, CCDC89, CCDC9B, CCER2, CCIN, CCL11, CCL13, CCL16, CCL19, CCL2, CCL20, CCL21, CCL23, CCL24, CCL25, CCL3, CCL4, CCL7, CCL8, CCN1, CCN2, CCN4, CCT8L2, CD14, CD151, CD177, CD207, CD209, CD248, CD3D, CD52, CD68, CD7, CDC34, CDC42EP5, CDH24, CDKN1C, CDKN2AIP, CDKN2D, CDRT15, CDT1, CEACAM16, CEBPA, CEBPB, CEBPD, CEBPE, CER1, CETN1, CFAP126, CFAP184, CFD, CFL2, CGB1, CGB2, CGB3, CGB5, CGB7, CGB8, CH25H, CHCHD10, CHGA, CHMP1A, CHMP1B, CHRD, CHRNE, CHRNG, CHST2, CIB1, CIBAR2, CIMAP1A, CIMAP1B, CIMAP3, CITED4, CKS1B, CLCNKB, CLDN17, CLDN22, CLDN23, CLDN24, CLDN25, CLDN3, CLDN5, CLDN8, CLDN9, CLDND2, CLEC11A, CLEC12B, CLEC14A, CLEC20A, CLEC2D, CLEC4G, CLEC4M, CLIC3, CLPS, CLPSL2, CMA1, CMTM5, CNN2, COMTD1, COX6A1, COX6A2, COX7A1, CRACR2B, CRB3, CRCT1, CRIP1, CRP, CRYAA, CRYBA2, CRYBB2, CRYBB3, CRYGA, CRYGB, CRYGC, CRYGD, CSF3, CSH1, CSH2, CSHL1, CSNK1A1L, CSNK2A3, CST1, CST2, CST4, CST5, CST6, CSTB, CSTF2T, CTAGE1, CTRB1, CTRB2, CTSG, CTU1, CTU2, CTXN1, CXCL1, CXCL10, CXCL11, CXCL16, CXXC1, CYBA, CYP26A1, CYP2A6, CYP2A7, CYP2D6, CYSRT1, CYTL1, DBX1, DCANP1, DCXR, DDI1, DDIT4L, DEFA1, DEFA1B, DEFA3, DEFA4, DEFA5, DEFA6, DEFB1, DEFB113, DEFB115, DEFB128, DEFB134, DEFB135, DEFB136, DEFB4A, DEFB4B, DERL3, DGCR6, DIO3, DIRAS1, DLX2, DMRT2, DNAJB8, DND1, DPM3, DPPA3, DPPA5, DPRX, DRD1, DRD4, DUSP1, DUSP23, DUSP28, DYNLT4, EDDM3A, EDDM3B, EDN2, EEF1A2, EID1, EID2, EID2B, EID3, EIF3G, EIF4EBP3, EIF5AL1, ELANE, ELOA2, EMC6, EN2, ENHO, EPO, EPS8L1, ERICH4, ERVV-1, ERVV-2, ESCO1, ETV3L, F2RL3, FAAP24, FABP1, FABP7, FAM167B, FAM170B, FAM187B, FAM209B, FAM241B, FAM25A, FAM25C, FAM25G, FAM43A, FAM43B, FAM50B, FAM89B, FAM90A1, FASTKD3, FBXO2, FBXW5, FCAR, FCER1G, FCER2, FCF1, FCN2, FCRLA, FCRLB, FEM1A, FERD3L, FFAR1, FFAR2, FFAR3, FGF17, FGF20, FGF21, FGF22, FGF4, FGFBP1, FGFBP3, FIBIN, FJX1, FNDC10, FNDC11, FNDC9, FOS, FOXB2, FOXC1, FOXC2, FOXD3, FOXD4, FOXF1, FOXF2, FOXI1, FOXJ1, FOXK2, FOXL1, FOXQ1, FOXS1, FRAT2, FRG2B, FSCB, FSTL3, FTCD, FTL, FTMT, FUOM, FUT1, FUT3, FXYD1, FZD10, FZD2, G0S2, GADD45B, GADD45G, GADD45GIP1, GALP, GALR3, GARIN4, GARIN6, GCNT4, GDF2, GDF3, GDF7, GFER, GFRA4, GFY, GGT6, GGTLC1, GGTLC2, GH1, GH2, GHSR, GIMAP4, GIMAP7, GIPC3, GJA10, GJA4, GJB2, GJB3, GJB4, GJB5, GJD2, GK5, GLG1, GLRX5, GLTPD2, GMCL2, GNG10, GNG13, GNG8, GNRH2, GOLGA7B, GP1BA, GP1BB, GPHA2, GPIHBP1, GPR108, GPR142, GPR148, GPR15, GPR150, GPR162, GPR17, GPR25, GPR27, GPR32, GPR33, GPR35, GPR45, GPR6, GPX4, GRIN3B, GSC, GSC2, GSDMD, GSTP1, GSX1, GSX2, GTSF1L, GUCA2A, GUCA2B, GZMH, GZMM, H1-10, H1-7, H2AC20, H2AC21, H2AC25, H2AX, H2BC26, H3-4, H3-5, H3C13, H3C14, H3C15, HAMP, HAND1, HAND2, HAS1, HASPIN, HBA1, HBA2, HBB, HBD, HBG1, HBQ1, HBZ, HCAR2, HCAR3, HCFC1R1, HCN2, HDHD3, HELT, HEMK2, HEPN1, HES1, HES3, HES4, HES5, HES6, HES7, HGFAC, HIGD2A, HILPDA, HMG20B, HMX2, HMX3, HNRNPAB, HNRNPCL1, HNRNPCL4, HOXA1, HOXA2, HOXB5, HOXC5, HOXD12, HOXD13, HPCAL4, HPDL, HRAS, HRC, HRCT1, HRH3, HSPA6, HSPB1, HSPB3, HSPB9, HTR1B, HTR3D, HUS1B, ICAM4, ID3, ID4, IDH3B, IFI27L2, IFI30, IFITM1, IFITM2, IFITM3, IFITM5, IFNA1, IFNA10, IFNA13, IFNA14, IFNA17, IFNA2, IFNA21, IFNA4, IFNA5, IFNA7, IFNA8, IFNB1, IFNE, IFNK, IFNL2, IFNL3, IFNL4, IFNW1, IGFALS, IGFL1, IGFLR1, IGLL1, IGLL5, IL10, IL11, IL17A, IL17C, IL36A, IL6, IL9, INAFM1, INHBB, INS, INSL3, INSL5, INSM1, IQCF2, IQCF5, IQCF6, IRF2BP1, IRF7, IRGC, IRX1, IRX2, IRX3, IRX4, ISG15, ISLR, ISOC2, IZUMO1R, IZUMO3, IZUMO4, JAGN1, JUND, KCNA10, KCNA5, KCNF1, KCNJ11, KCTD11, KHDC3L, KIF2B, KISS1R, KLF14, KLF2, KLF6, KLHDC7A, KLHDC7B, KLHDC9, KLHL17, KLHL30, KLHL33, KLHL38, KLK1, KLK10, KLK11, KLK12, KLK13, KLK14, KLK3, KLK4, KLK5, KLK7, KPLCE, KRT13, KRT2, KRT27, KRT3, KRT32, KRT35, KRT36, KRT38, KRT4, KRT40, KRT5, KRT6C, KRT71, KRT74, KRT8, KRT83, KRTAP1-1, KRTAP1-3, KRTAP1-4, KRTAP1-5, KRTAP10-1, KRTAP10-10, KRTAP10-11, KRTAP10-12, KRTAP10-2, KRTAP10-3, KRTAP10-4, KRTAP10-5, KRTAP10-6, KRTAP10-7, KRTAP10-8, KRTAP10-9, KRTAP12-1, KRTAP12-2, KRTAP12-3, KRTAP12-4, KRTAP13-1, KRTAP13-2, KRTAP13-3, KRTAP13-4, KRTAP15-1, KRTAP16-1, KRTAP17-1, KRTAP19-1, KRTAP19-2, KRTAP19-3, KRTAP19-4, KRTAP19-5, KRTAP19-7, KRTAP19-8, KRTAP2-1, KRTAP2-2, KRTAP2-3, KRTAP2-4, KRTAP20-1, KRTAP20-2, KRTAP20-3, KRTAP21-2, KRTAP21-3, KRTAP22-1, KRTAP22-2, KRTAP23-1, KRTAP24-1, KRTAP25-1, KRTAP26-1, KRTAP27-1, KRTAP29-1, KRTAP3-2, KRTAP3-3, KRTAP4-1, KRTAP4-11, KRTAP4-12, KRTAP4-2, KRTAP4-3, KRTAP4-5, KRTAP4-6, KRTAP4-7, KRTAP4-8, KRTAP4-9, KRTAP5-1, KRTAP5-10, KRTAP5-2, KRTAP5-3, KRTAP5-4, KRTAP5-5, KRTAP5-6, KRTAP5-7, KRTAP5-8, KRTAP5-9, KRTAP6-1, KRTAP6-2, KRTAP6-3, KRTAP9-2, KRTAP9-3, KRTAP9-4, KRTAP9-6, KRTAP9-7, KRTAP9-8, KRTAP9-9, LAIR2, LALBA, LCE1A, LCE1B, LCE1C, LCE1D, LCE1E, LCE2C, LCE2D, LCE3A, LCE3B, LCE3D, LCE3E, LCE5A, LCN9, LDHAL6B, LDHD, LEAP2, LELP1, LENEP, LENG1, LENG9, LEUTX, LGALS7, LGALS7B, LGI3, LHB, LILRA4, LILRB3, LIME1, LIN28A, LIPT2, LKAAEAR1, LMF1, LMF2, LMNTD2, LORICRIN, LPCAT4, LRRC10, LRRC10B, LRRC14B, LRRC25, LRRC26, LRRC30, LRRC3C, LRRC70, LRTM2, LSM10, LY6D, LY6H, LYPD2, LYSET, MAB21L1, MAFA, MAFB, MAGEF1, MAGEL2, MAP10, MAP1LC3C, MAPK11, MAS1, MBD3L2, MBD3L2B, MBD3L3, MBL2, MC3R, MC4R, MCEMP1, MCHR1, MCUR1, MDFI, MDP1, MED11, MESP1, METTL18, METTL21C, METTL26, MFRP, MFSD6L, MIF, MIOX, MIS12, MISP, MIXL1, MMP1, MMP14, MMP7, MOAP1, MOGAT3, MOS, MOSPD3, MPHOSPH8, MPV17L2, MRFAP1, MRGBP, MRGPRD, MRGPRE, MRGPRG, MRGPRX4, MROH6, MRPL17, MRPL28, MRPL36, MRPL41, MRPL51, MRPL52, MRPL53, MRPL57, MRPS12, MRPS26, MRPS34, MSC, MSGN1, MSLN, MSRB1, MSX1, MT1A, MT1B, MT1E, MT1F, MT1G, MT1H, MT1HL1, MT1M, MT1X, MT2A, MT3, MT4, MTHFS, MUC17, MUC3A, MUSTN1, MYL7, MYMX, MYOD1, MYOG, NANOG, NANOS2, NAPRT, NAT14, NAT8, NCBP2AS2, NCR1, NDN, NDUFAF8, NDUFB10, NEU2, NEU4, NEUROG1, NEUROG2, NEUROG3, NFKBIA, NGB, NHLRC1, NHLRC4, NICOL1, NKG7, NKX1-2, NKX2-4, NKX2-6, NKX2-8, NKX3-1, NKX6-2, NLRP12, NLRP5, NLRP6, NME3, NMRK2, NOP10, NOP16, NOP56, NPBWR2, NPPA, NPPB, NPPC, NPS, NPVF, NR0B2, NR2C2AP, NRN1, NRROS, NRSN2, NSMCE3, NTSR2, NUDT16L1, NUDT18, NUDT8, NUPR2, NXT1, OAZ1, OBP2A, OBP2B, OCEL1, OCM, OCM2, ODF1, OLFML3, OLIG1, OLIG2, OLIG3, OMP, OR10A2, OR10A3, OR10A4, OR10A5, OR10A6, OR10A7, OR10AD1, OR10AG1, OR10G2, OR10G3, OR10G4, OR10G7, OR10G8, OR10G9, OR10H1, OR10H2, OR10H3, OR10H4, OR10H5, OR10J1, OR10J5, OR10K1, OR10K2, OR10P1, OR10Q1, OR10R2, OR10S1, OR10T2, OR10V1, OR10W1, OR10X1, OR10Z1, OR11G2, OR11H1, OR11H12, OR11H2, OR11H4, OR11H6, OR11L1, OR13C2, OR13C3, OR13C4, OR13C5, OR13C8, OR13C9, OR13D1, OR13F1, OR13G1, OR13J1, OR14A16, OR14C36, OR14I1, OR1A1, OR1A2, OR1B1, OR1C1, OR1D2, OR1D4, OR1D5, OR1E1, OR1E2, OR1F1, OR1G1, OR1I1, OR1J1, OR1J2, OR1J4, OR1L1, OR1L4, OR1L8, OR1M1, OR1N1, OR1N2, OR1Q1, OR1S1, OR1S2, OR2A1, OR2A14, OR2A2, OR2A25, OR2A42, OR2A5, OR2A7, OR2AG1, OR2AG2, OR2AK2, OR2AP1, OR2B11, OR2C1, OR2C3, OR2D2, OR2D3, OR2F1, OR2G2, OR2G3, OR2G6, OR2L3, OR2L5, OR2L8, OR2M2, OR2M4, OR2M5, OR2M7, OR2S2, OR2T1, OR2T10, OR2T11, OR2T12, OR2T2, OR2T27, OR2T29, OR2T3, OR2T34, OR2T35, OR2T4, OR2T5, OR2T6, OR2T8, OR2V1, OR2V2, OR2Y1, OR2Z1, OR3A1, OR3A2, OR3A3, OR4A15, OR4A16, OR4A47, OR4A5, OR4B1, OR4C11, OR4C12, OR4C13, OR4C15, OR4C16, OR4C3, OR4C46, OR4C6, OR4D1, OR4D10, OR4D11, OR4D2, OR4D5, OR4D6, OR4D9, OR4E2, OR4F15, OR4F16, OR4F29, OR4F3, OR4K13, OR4K14, OR4K15, OR4K17, OR4K2, OR4K5, OR4L1, OR4M1, OR4M2, OR4N4, OR4N5, OR4Q3, OR4S1, OR4X1, OR4X2, OR51A2, OR51A4, OR51A7, OR51B2, OR51B4, OR51B5, OR51B6, OR51D1, OR51F1, OR51F2, OR51G1, OR51G2, OR51I1, OR51I2, OR51L1, OR51M1, OR51Q1, OR51S1, OR51V1, OR52A5, OR52B2, OR52B4, OR52B6, OR52D1, OR52E2, OR52E4, OR52E6, OR52E8, OR52H1, OR52I1, OR52I2, OR52J3, OR52K1, OR52K2, OR52L1, OR52M1, OR52N1, OR52N2, OR52N4, OR52R1, OR52W1, OR56A1, OR56A3, OR56A4, OR56B1, OR56B4, OR5A1, OR5AC2, OR5AK2, OR5AN1, OR5AP2, OR5AR1, OR5AS1, OR5AU1, OR5B17, OR5B2, OR5B3, OR5C1, OR5D13, OR5D14, OR5D16, OR5D18, OR5F1, OR5H1, OR5H14, OR5H15, OR5H2, OR5H6, OR5I1, OR5J2, OR5K1, OR5K2, OR5K3, OR5K4, OR5L1, OR5L2, OR5M1, OR5M10, OR5M11, OR5M3, OR5M8, OR5M9, OR5P2, OR5P3, OR5T1, OR5T2, OR5T3, OR5W2, OR6A2, OR6B1, OR6B2, OR6B3, OR6C1, OR6C2, OR6C3, OR6C6, OR6C65, OR6C68, OR6C70, OR6C75, OR6C76, OR6F1, OR6K2, OR6K3, OR6K6, OR6M1, OR6N1, OR6N2, OR6P1, OR6Q1, OR6S1, OR6T1, OR6V1, OR6Y1, OR7A10, OR7A17, OR7C1, OR7C2, OR7D4, OR7E24, OR7G1, OR7G2, OR7G3, OR8A1, OR8B12, OR8B3, OR8B4, OR8B8, OR8D1, OR8D2, OR8D4, OR8G5, OR8H1, OR8H2, OR8H3, OR8I2, OR8J1, OR8J3, OR8K1, OR8K3, OR8K5, OR8U1, OR8U3, OR9A4, OR9G1, OR9G4, OR9I1, OR9K2, OR9Q2, ORM1, ORM2, OSGEP, OSGIN1, OSM, OTOR, OTOS, OVCA2, OVOL3, OXA1L, OXCT2, OXER1, OXLD1, OXT, P2RY11, PABPC3, PABPN1L, PAEP, PALM3, PANX2, PATE1, PATE2, PATE3, PAXX, PCBD1, PCBP1, PCDH8, PCK1, PDE6G, PDF, PDHA2, PDIA2, PERM1, PEX10, PEX39, PF4V1, PFN3, PGGHG, PGK2, PGP, PHGR1, PHKG1, PHLDA1, PHLDA2, PHLDA3, PI3, PIGBOS1, PIGY, PIM3, PIMREG, PIP4P1, PLA2G2A, PLA2G2D, PLA2G2E, PLAC9, PLEKHN1, PLK5, PLPP2, PLPP6, PMAIP1, PMCH, PNMA1, PNMA8A, PNP, PNPLA2, POLR2E, POLR2H, POLR2I, POLR2J, POLR2L, POLR3K, POLRMT, POM121L12, POP7, POU4F3, POU5F1B, PPDPF, PPIAL4G, PPIH, PPP1R14B, PPP1R27, PPP1R35, PPP1R3G, PPP3R2, PPY, PRAC1, PRAMEF1, PRAMEF11, PRAMEF2, PRELID1, PRF1, PRH1, PRH2, PRKACG, PRLH, PRLHR, PRM1, PRM2, PRM3, PRND, PROK1, PROP1, PRPS1L1, PRR15, PRR18, PRR22, PRR35, PRR9, PRSS22, PRSS56, PRSS57, PRTN3, PSAPL1, PSENEN, PSMB11, PSMB6, PSRC1, PTF1A, PTH2, PTTG2, PTX4, PVRIG, PYDC2, PYURF, QRFP, R3HDM4, RAB42, RAET1G, RANGRF, RASD1, RASSF7, RAX, RAX2, RBM11, RBP4, RBP5, RD3L, RDH8, REG1A, REG1B, REG3G, RELL2, REP15, RETN, RFNG, RFPL3, RFPL4A, RFPL4AL1, RGS1, RGS11, RGS9BP, RHBDL1, RHOB, RIC8A, RNASE1, RNASE10, RNASE12, RNASE13, RNASE2, RNASE3, RNASE4, RNASE6, RNASE7, RNASE8, RNASE9, RNASEH1, RNF113B, RNF126, RNF133, RNF148, RNF151, RNF166, RNF181, RNF186, RNF208, RNF223, RNF224, RNF225, RNF227, RNF26, ROMO1, RPAP2, RPL10L, RPL13, RPL19, RPL23, RPL36AL, RPL41, RPL9, RPP25, RPRM, RPRML, RPS12, RPS15, RPS2, RPS21, RPS27, RPS27A, RPS28, RPS7, RPUSD1, RRAGA, RRS1, RTL1, RTP3, RTP4, RWDD4, RXFP3, S100A12, S100A3, S100A9, S100B, S100P, S1PR4, S1PR5, SAA1, SAA2, SAA4, SALL2, SAMD10, SAP25, SAT2, SBDS, SBK2, SBK3, SBSN, SCGB1C1, SCGB1D4, SCGB2A2, SCGB3A1, SCO2, SCP2D1, SCT, SDF2L1, SDHAF1, SDR39U1, SELENOV, SEMG1, SERPINA3, SERPINA4, SERPINB1, SERPINF2, SF3B5, SFTPA1, SFTPA2, SFTPC, SH3BGRL3, SHE, SIGLEC14, SIK1, SIT1, SIX3, SLAMF9, SLC10A5, SLC16A11, SLC16A13, SLC18A3, SLC25A2, SLC25A52, SLC2A4RG, SLC35B2, SLC35G3, SLC35G4, SLC35G5, SLC35G6, SLC38A8, SLC39A2, SLC52A3, SLC6A19, SLC7A4, SLPI, SLURP1, SMIM1, SMIM26, SMIM30, SMPD1, SMR3A, SNAPC2, SNRNP25, SNRNP27, SNRPB2, SOCS3, SOFU1, SOST, SOX12, SOX18, SOX21, SOX8, SP5, SP8, SP9, SPAAR, SPACA4, SPATA25, SPATA2L, SPATA46, SPDYC, SPEM1, SPEM2, SPMAP1, SPMAP2, SPMIP10, SPMIP5, SPPL2C, SPRR1A, SPRR1B, SPRR2A, SPRR2D, SPRR3, SPRR4, SPZ1, SRARP, SRP14, SRP19, SRSF8, SRXN1, SSNA1, SSTR2, SSTR4, STH, STMN3, STPG3, STUB1, SUMO4, SYCN, SYNGR2, SYNGR3, SYT8, TAAR1, TAAR2, TAAR5, TAAR6, TAAR8, TAAR9, TACSTD2, TAF7, TAGLN3, TAL2, TAS2R10, TAS2R13, TAS2R16, TAS2R19, TAS2R20, TAS2R3, TAS2R30, TAS2R31, TAS2R38, TAS2R39, TAS2R4, TAS2R41, TAS2R42, TAS2R46, TAS2R5, TAS2R50, TAS2R60, TAS2R8, TAS2R9, TBATA, TBCC, TCF15, TCIM, TCL1B, TEDDM1, TEKTIP1, TEKTL1, TEX44, TEX47, TFF1, TFF2, TFF3, TGFBR3L, TH, THAP7, THBD, THPO, THRSP, TIGD1, TIGD2, TIGD5, TIMM13, TIMM22, TLCD2, TLE5, TLX1, TLX3, TMC8, TMEM114, TMEM121B, TMEM128, TMEM129, TMEM141, TMEM147, TMEM160, TMEM17, TMEM174, TMEM176A, TMEM176B, TMEM190, TMEM200B, TMEM210, TMEM235, TMEM238, TMEM239, TMEM240, TMEM250, TMEM256, TMEM259, TMEM263, TMEM278, TMEM52, TMEM74B, TMEM80, TMEM81, TMEM86B, TMEM88, TMEM89, TMEM92, TMEM95, TMIGD2, TMSB10, TNFRSF17, TNFRSF4, TNFRSF6B, TNFSF13, TNFSF14, TNFSF9, TNNC1, TNNI2, TNNI3, TNP1, TNP2, TOMM40L, TOR1AIP2, TP53AIP1, TPGS1, TPPP2, TPSAB1, TPSB2, TPSD1, TPSG1, TRABD2B, TRAPPC1, TRAPPC2L, TRAPPC5, TRARG1, TRIAP1, TRIB3, TRIM21, TRIM6, TRIML1, TSEN34, TSR3, TSSC4, TSSK2, TSSK4, TSTD1, TUBA3C, TUBA3D, TUBB4A, TUBB4B, TUSC1, TXNDC2, TYMP, U2AF1L4, UBE2S, UBL4B, UBL5, UBQLN3, UBQLNL, UCMA, UCN, UFSP1, ULBP3, UNCX, UQCRQ, USE1, USP17L1, USP17L2, USP17L24, USP17L25, USP17L26, USP17L27, USP17L28, USP17L29, USP17L3, USP17L30, USP17L4, USP17L7, USP17L8, UTF1, UTS2R, VENTX, VGF, VHLL, VMO1, VN1R1, VN1R2, VN1R4, VPREB1, VPREB3, WDR18, WDR5B, WFDC1, WFDC10A, WFDC12, WFDC5, XCL2, YDJC, ZBED2, ZBTB14, ZBTB42, ZCCHC3, ZDHHC19, ZFP36, ZFP36L2, ZFP42, ZGLP1, ZIC2, ZMYND15, ZNF138, ZNF175, ZNF280A, ZNF414, ZNF415, ZNF524, ZNF543, ZNF579, ZNF593, ZNF600, ZNF628, ZNF669, ZNF77, ZNF784, ZNF80, ZNF813, ZNF830, ZNRF4, ZSCAN5B
Column: 41467_2020_20087_MOESM11_ESM.xlsx-Supplementary_Data_8B-Genes_withSNPs_r05_10kb
Caption: S-LDSC. We determined that the non-coding annotations retained the bulk of the overall signals (**8**)  Supplementary Dataset 8

Genes (1806): ABHD11, ABHD16B, ACKR1, ACOT4, ACP4, ACP5, ACTA1, ACTBL2, ACTL7A, ACTL7B, ACTL9, ACTRT2, ADAD2, ADM, ADM2, ADM5, ADRA2C, ADRB1, ADRB2, AGAP2, AGRP, AHSP, AK2, ALDH1B1, ALKBH7, ALPG, ALPI, ALPP, AMH, ANKRD33, ANKRD61, ANKRD63, ANKRD65, ANKRD9, ANP32D, ANTKMT, APCS, APEX1, APOA1, APOA2, APOA4, APOA5, APOBEC3H, APOBEC4, APOC2, APOC3, APRT, AQP12B, ARC, ARF5, ARF6, ARHGDIA, ARL14, ARL14EPL, ARL16, ARL4A, ARL4C, ARL4D, ARMH2, ARMS2, ARSA, ART5, ASCL1, ASCL2, ASCL4, ASPDH, ATOH1, ATOH7, ATP5F1D, ATP5MC1, ATP5ME, ATP5MGL, ATP6V1F, ATXN3, ATXN7L3B, AURKAIP1, AURKC, AVP, AZU1, B3GALT6, BAK1, BANF1, BGLAP, BHLHA15, BHLHA9, BHLHE23, BIRC7, BLID, BLOC1S3, BLOC1S4, BOD1L2, BORCS6, BRICD5, BST2, BSX, BTBD6, C10orf120, C10orf62, C10orf95, C11orf21, C11orf68, C11orf91, C12orf71, C16orf90, C17orf100, C17orf107, C19orf33, C19orf53, C19orf73, C19orf84, C1QA, C1QC, C1QL2, C1QTNF12, C1QTNF8, C1orf74, C20orf141, C20orf202, C21orf140, C22orf15, C22orf31, C2CD4B, C2CD4C, C2CD4D, C3orf80, C8G, C8orf48, CABS1, CALHM6, CALML3, CALML5, CALML6, CAMK2N2, CAPNS2, CAPZA3, CARD18, CARTPT, CATSPERQ, CAVIN3, CBLN3, CBR1, CBY3, CCDC107, CCDC137, CCDC166, CCDC177, CCDC182, CCDC184, CCDC185, CCDC188, CCDC54, CCDC71L, CCDC78, CCDC8, CCDC85B, CCER2, CCIN, CCL1, CCL11, CCL13, CCL15, CCL16, CCL19, CCL2, CCL21, CCL23, CCL27, CCL3, CCL4, CCL7, CCL8, CCN4, CCNO, CCR4, CCR8, CCT8L2, CD14, CD1E, CD207, CD300C, CD52, CD7, CD79B, CDC34, CDK5R2, CDKN1C, CDKN2AIP, CDKN2D, CDRT15, CDT1, CEBPA, CEBPB, CEBPE, CENPB, CEP19, CER1, CETN1, CFAP126, CFAP184, CFD, CFL2, CGB1, CGB2, CGB3, CGB5, CGB7, CGB8, CH25H, CHAC1, CHCHD10, CHMP1B, CIB1, CIMAP1A, CIMAP1B, CIMAP1D, CIMAP3, CITED2, CITED4, CKB, CKS1B, CLC, CLCNKB, CLDN17, CLDN22, CLDN23, CLDN24, CLDN25, CLDN3, CLDN5, CLDN8, CLDN9, CLDND2, CLEC10A, CLEC11A, CLEC14A, CLEC2D, CLEC4G, CLEC4M, CLIC3, CLPP, CLPS, CLPSL2, CMA1, CMTM5, COMTD1, CORT, COX5B, COX6A1, COX6A2, COX7A1, COX8A, COX8C, CPTP, CRACR2B, CRB3, CRCT1, CRELD2, CRH, CRP, CRYAA, CRYGA, CRYGB, CRYGC, CRYGD, CSF2, CSF3, CSH1, CSH2, CSHL1, CSNK1A1L, CSNK2A3, CST1, CST11, CST2, CST4, CST5, CST6, CST9, CST9L, CSTB, CSTF2T, CTRB1, CTRB2, CTSG, CTU2, CTXN1, CXCL1, CXCL10, CXCL11, CYC1, CYP11B2, CYP2A6, CYP2A7, CYP2D6, CYSLTR2, CYSRT1, CYTL1, DBI, DCAF4L1, DCANP1, DCXR, DDI1, DDI2, DDIT4, DDIT4L, DEFA1, DEFA1B, DEFA3, DEFA4, DEFA5, DEFA6, DEFB1, DEFB108B, DEFB113, DEFB115, DEFB126, DEFB127, DEFB128, DEFB129, DEFB132, DEFB134, DEFB135, DEFB136, DERL3, DIO3, DIRAS1, DMRT2, DNAJB8, DNAJC30, DNASE1L2, DND1, DNLZ, DNPH1, DPM3, DPP7, DPPA3, DPPA5, DRAP1, DRD1, DRD4, DUS3L, DUSP1, DUSP23, DYNLT4, EBLN1, EBLN2, EDDM3A, EDDM3B, EEF1B2, EID1, EID2, EID2B, EID3, EIF1B, EIF5AL1, ELANE, ELOA2, EMC6, ENDOG, EPO, ERICH4, ERLN, ERVV-1, ESCO1, EVA1B, EXOSC4, FABP2, FABP9, FADD, FAHD1, FAM110D, FAM167B, FAM170A, FAM170B, FAM181B, FAM187B, FAM209B, FAM241B, FAM24A, FAM25A, FAM25C, FAM25G, FAM43A, FAM43B, FAM50B, FAM90A1, FBXW5, FCAR, FCER2, FCF1, FCN2, FCRLB, FEM1A, FERD3L, FFAR1, FFAR3, FGF20, FGF21, FGF22, FGF4, FGFBP1, FGFBP3, FIBIN, FITM1, FJX1, FNDC10, FNDC11, FNDC9, FOS, FOXB2, FOXC2, FOXD3, FOXD4, FOXE1, FOXE3, FOXF1, FOXI1, FOXI2, FOXK2, FOXL1, FOXL2, FOXQ1, FOXS1, FRAT1, FRAT2, FREY1, FRG2B, FSCB, FSTL3, FTL, FTMT, FUOM, FUT7, FZD10, FZD2, G0S2, GADD45A, GADD45B, GADD45G, GALR3, GARIN4, GARIN6, GAS1, GAST, GCNT4, GDF3, GFER, GFRA4, GGT6, GGTLC1, GGTLC2, GH1, GH2, GHSR, GIMAP4, GIMAP7, GJA10, GJA4, GJB4, GJB5, GJD2, GJD4, GLG1, GLTPD2, GMCL2, GNG13, GNG3, GNG8, GNMT, GNRH2, GP1BA, GP1BB, GP5, GP9, GPHA2, GPIHBP1, GPR148, GPR15, GPR150, GPR151, GPR152, GPR21, GPR25, GPR27, GPR31, GPR32, GPR33, GPR45, GPR52, GPR6, GPX1, GPX2, GPX4, GRIN3B, GSC, GSC2, GSTP1, GSTT2, GSTT2B, GSX1, GTPBP8, GTSF1L, GUCA2A, GUCA2B, GZMB, GZMH, GZMM, H1-0, H1-10, H1-7, H2AC20, H2AC21, H2AC25, H2AJ, H2AX, H2AZ1, H2BC26, H3-4, H3-5, H3C13, H3C14, H3C15, H4C11, H4C3, H4C8, HAND1, HASPIN, HBA1, HBA2, HBB, HBD, HBG1, HBQ1, HBZ, HCAR2, HCAR3, HCFC1R1, HCST, HDDC3, HDGFL1, HDHD3, HELT, HEMK2, HEPN1, HES1, HES3, HES4, HES5, HES6, HES7, HIGD2A, HILPDA, HMX3, HNRNPCL1, HNRNPCL4, HOXA4, HOXA5, HOXB1, HOXB5, HOXB8, HOXC4, HOXC5, HOXD12, HOXD13, HOXD4, HRAS, HRC, HRCT1, HS3ST6, HSPA6, HSPA8, HSPB1, HSPB3, HSPB7, HSPB9, HTR1A, HTR1B, HTR1D, HUS1B, ICAM4, ID1, ID3, ID4, IER5, IFI27L2, IFITM1, IFITM5, IFNA1, IFNA10, IFNA13, IFNA14, IFNA16, IFNA17, IFNA2, IFNA21, IFNA4, IFNA5, IFNA6, IFNA7, IFNA8, IFNB1, IFNE, IFNK, IFNL1, IFNL2, IFNL3, IFNL4, IFNW1, IFT70A, IGFALS, IGFL1, IGFLR1, IL17A, IL17C, IL22, IL23A, IL3, IL31, IL36A, IL36RN, IL38, INAFM1, INS, INSL3, INSL5, IQCF2, IQCF5, IQCF6, IRF2BP1, IRF2BPL, IRF7, IRGC, ISG15, IZUMO1R, IZUMO3, IZUMO4, JAGN1, JMJD8, JUNB, JUND, KBTBD13, KCNA10, KCNA5, KCNF1, KCNJ11, KCTD11, KDM4E, KHDC1L, KHDC3L, KIF2B, KIF4B, KISS1R, KLF14, KLF2, KLHDC7A, KLHDC7B, KLHDC9, KLHL17, KLHL33, KLK1, KLK3, KLK4, KLRC4, KPLCE, KRT32, KRT35, KRT37, KRT38, KRT40, KRT6A, KRT6B, KRT6C, KRT8, KRT83, KRT84, KRTAP1-1, KRTAP1-3, KRTAP1-4, KRTAP1-5, KRTAP10-1, KRTAP10-10, KRTAP10-11, KRTAP10-12, KRTAP10-2, KRTAP10-3, KRTAP10-4, KRTAP10-5, KRTAP10-6, KRTAP10-7, KRTAP10-8, KRTAP10-9, KRTAP12-1, KRTAP12-2, KRTAP12-3, KRTAP12-4, KRTAP13-1, KRTAP13-2, KRTAP13-3, KRTAP13-4, KRTAP15-1, KRTAP16-1, KRTAP17-1, KRTAP19-1, KRTAP19-2, KRTAP19-3, KRTAP19-4, KRTAP19-5, KRTAP19-6, KRTAP19-7, KRTAP19-8, KRTAP2-1, KRTAP2-2, KRTAP2-3, KRTAP2-4, KRTAP20-1, KRTAP20-2, KRTAP20-3, KRTAP21-1, KRTAP21-2, KRTAP21-3, KRTAP22-1, KRTAP22-2, KRTAP23-1, KRTAP24-1, KRTAP25-1, KRTAP26-1, KRTAP27-1, KRTAP29-1, KRTAP3-2, KRTAP3-3, KRTAP4-1, KRTAP4-11, KRTAP4-12, KRTAP4-2, KRTAP4-3, KRTAP4-4, KRTAP4-5, KRTAP4-6, KRTAP4-7, KRTAP4-8, KRTAP4-9, KRTAP5-1, KRTAP5-10, KRTAP5-2, KRTAP5-3, KRTAP5-4, KRTAP5-5, KRTAP5-6, KRTAP5-7, KRTAP5-8, KRTAP5-9, KRTAP6-1, KRTAP6-2, KRTAP6-3, KRTAP9-2, KRTAP9-3, KRTAP9-4, KRTAP9-6, KRTAP9-7, KRTAP9-8, KRTAP9-9, KTI12, LALBA, LCE1A, LCE1B, LCE1C, LCE1D, LCE1E, LCE1F, LCE2A, LCE2C, LCE2D, LCE3A, LCE3B, LCE3D, LCE3E, LCE4A, LCE5A, LCN1, LCN6, LCN8, LCN9, LDHAL6B, LEAP2, LELP1, LENEP, LENG9, LGALS7, LGALS7B, LHB, LILRA1, LILRA4, LIME1, LIN28A, LIN7B, LIPT2, LKAAEAR1, LMF1, LMF2, LMNTD2, LORICRIN, LRG1, LRRC10, LRRC10B, LRRC14B, LRRC26, LRRC3, LRRC30, LRRC3C, LTC4S, LY6D, LY6H, LY6L, LYPD2, LYSET, MAGEF1, MAGEL2, MAP1LC3C, MAS1, MBL2, MBLAC1, MC3R, MC4R, MC5R, MCEMP1, MCUR1, MDP1, MEA1, MED11, MESP1, METTL18, METTL26, MFSD6L, MGAT2, MICOS13, MIF, MIOX, MIS12, MOAP1, MOS, MPHOSPH8, MPV17L2, MRFAP1, MRFAP1L1, MRGBP, MRGPRD, MRGPRE, MRGPRG, MRGPRX2, MRGPRX4, MRPL12, MRPL17, MRPL28, MRPL36, MRPL41, MRPL51, MRPL52, MRPL53, MRPL57, MRPS12, MRPS2, MRPS26, MRPS34, MSC, MSGN1, MSLN, MSRB1, MSX1, MT1A, MT1B, MT1E, MT1F, MT1G, MT1H, MT1HL1, MT1M, MT1X, MT2A, MT3, MT4, MTHFS, MUC17, MUC3A, MUSTN1, MYF6, MYL7, MYMX, MYOD1, MYOG, NACA2, NANOG, NANOS2, NAP1L5, NAPRT, NAT14, NAT2, NAT8, NAXE, NCBP2AS2, NCR1, NDN, NDUFAF8, NDUFB1, NDUFB10, NEU2, NEURL2, NEUROG1, NEUROG2, NEUROG3, NFKBIA, NHLRC1, NHLRC4, NKG7, NKX1-2, NKX2-3, NKX2-6, NKX2-8, NKX3-1, NKX6-2, NMB, NME3, NOG, NOP10, NOP56, NPBWR2, NPPA, NPPB, NPS, NPVF, NR2C2AP, NRARP, NRTN, NSMCE3, NT5C, NUBP2, NUDT16L1, NUDT18, NUDT8, NUPR1, NUPR2, NXT1, OAZ1, OBP2A, OBP2B, OCEL1, OCM, OCM2, ODF4, OLFML3, OLIG1, OLIG3, OMP, OPN1SW, OR10A2, OR10A3, OR10A4, OR10A5, OR10A6, OR10A7, OR10AD1, OR10AG1, OR10G2, OR10G3, OR10G4, OR10G7, OR10G8, OR10G9, OR10H1, OR10H2, OR10H3, OR10H4, OR10H5, OR10J1, OR10J5, OR10K1, OR10K2, OR10P1, OR10Q1, OR10R2, OR10S1, OR10T2, OR10V1, OR10W1, OR10X1, OR10Z1, OR11G2, OR11H4, OR11H6, OR11L1, OR13C2, OR13C3, OR13C4, OR13C5, OR13C8, OR13C9, OR13D1, OR13F1, OR13G1, OR13J1, OR14A16, OR14C36, OR14I1, OR1A1, OR1A2, OR1B1, OR1C1, OR1D2, OR1D4, OR1D5, OR1E1, OR1E2, OR1F1, OR1G1, OR1I1, OR1J1, OR1J2, OR1J4, OR1L1, OR1L3, OR1L4, OR1L6, OR1L8, OR1M1, OR1N1, OR1N2, OR1Q1, OR1S1, OR1S2, OR2A12, OR2A14, OR2A2, OR2A25, OR2A4, OR2A5, OR2AE1, OR2AG1, OR2AG2, OR2AK2, OR2AP1, OR2AT4, OR2B11, OR2C1, OR2C3, OR2D2, OR2D3, OR2F1, OR2F2, OR2G2, OR2G3, OR2G6, OR2K2, OR2L2, OR2L3, OR2L5, OR2L8, OR2M2, OR2M3, OR2M4, OR2M5, OR2M7, OR2S2, OR2T1, OR2T10, OR2T11, OR2T12, OR2T2, OR2T27, OR2T29, OR2T3, OR2T33, OR2T34, OR2T35, OR2T4, OR2T5, OR2T6, OR2T8, OR2V1, OR2V2, OR2Y1, OR2Z1, OR3A1, OR3A2, OR3A3, OR4A15, OR4A16, OR4A47, OR4A5, OR4B1, OR4C11, OR4C12, OR4C13, OR4C15, OR4C16, OR4C3, OR4C46, OR4D1, OR4D10, OR4D11, OR4D2, OR4D5, OR4D6, OR4D9, OR4E2, OR4F15, OR4F5, OR4F6, OR4K1, OR4K13, OR4K14, OR4K15, OR4K17, OR4K2, OR4K5, OR4L1, OR4M1, OR4M2, OR4N4, OR4N5, OR4Q3, OR4S1, OR4X1, OR4X2, OR51A2, OR51A4, OR51A7, OR51B2, OR51B4, OR51B5, OR51B6, OR51D1, OR51F1, OR51F2, OR51G1, OR51G2, OR51I1, OR51I2, OR51L1, OR51M1, OR51Q1, OR51S1, OR51T1, OR51V1, OR52A5, OR52B2, OR52B4, OR52B6, OR52D1, OR52E2, OR52E4, OR52E6, OR52E8, OR52H1, OR52I1, OR52I2, OR52J3, OR52K1, OR52K2, OR52L1, OR52M1, OR52N1, OR52N2, OR52N4, OR52R1, OR52W1, OR56A1, OR56A3, OR56A4, OR56B1, OR56B4, OR5A1, OR5A2, OR5AC2, OR5AK2, OR5AN1, OR5AP2, OR5AR1, OR5AS1, OR5AU1, OR5B12, OR5B17, OR5B2, OR5B21, OR5B3, OR5C1, OR5D13, OR5D14, OR5D16, OR5D18, OR5F1, OR5H1, OR5H14, OR5H15, OR5H2, OR5H6, OR5I1, OR5J2, OR5K1, OR5K2, OR5K3, OR5K4, OR5L1, OR5L2, OR5M1, OR5M10, OR5M11, OR5M3, OR5M8, OR5M9, OR5P2, OR5P3, OR5T1, OR5T2, OR5T3, OR5W2, OR6A2, OR6B1, OR6B2, OR6B3, OR6C1, OR6C2, OR6C3, OR6C4, OR6C6, OR6C65, OR6C68, OR6C70, OR6C74, OR6C75, OR6C76, OR6F1, OR6K2, OR6K3, OR6K6, OR6M1, OR6N1, OR6N2, OR6P1, OR6Q1, OR6S1, OR6T1, OR6V1, OR6X1, OR6Y1, OR7A10, OR7A17, OR7C1, OR7C2, OR7D2, OR7D4, OR7E24, OR7G1, OR7G2, OR7G3, OR8A1, OR8B12, OR8B2, OR8B3, OR8B4, OR8B8, OR8D1, OR8D2, OR8D4, OR8G5, OR8H1, OR8H2, OR8H3, OR8I2, OR8J1, OR8J3, OR8K1, OR8K3, OR8K5, OR8U1, OR8U3, OR9A2, OR9A4, OR9G1, OR9G4, OR9I1, OR9K2, OR9Q2, ORM1, ORM2, OST4, OTOS, OVCA2, OVOL3, OXCT2, OXER1, OXLD1, OXT, P2RY11, PABIR1, PABPC3, PABPN1L, PAPOLB, PATE1, PATE2, PATE3, PAXX, PBOV1, PCBP1, PCP2, PDF, PDHA2, PDIA2, PET100, PEX39, PF4, PF4V1, PFN3, PGAM2, PGBD4, PGGHG, PGK2, PGLYRP1, PGP, PHKG1, PHLDA2, PHLDA3, PI3, PIGBOS1, PIGY, PIM3, PLA2G2A, PLA2G2E, PLPP6, PMCH, PNMA1, PNMA8A, PNMT, POLR2I, POLR2L, POM121L12, POP5, POP7, POU4F3, PPBP, PPDPF, PPIAL4G, PPIH, PPP1R14B, PPP1R15A, PPP1R27, PPP1R2B, PPP1R35, PPP1R3G, PPY, PRAC1, PRAMEF1, PRAMEF11, PRAMEF12, PRAMEF2, PRAP1, PRB4, PRH1, PRH2, PRKACG, PRLH, PRLHR, PRM1, PRM2, PRM3, PRND, PROP1, PRP4K, PRPH, PRPS1L1, PRR15, PRR18, PRR22, PRR23A, PRR23B, PRR23C, PRR35, PRR9, PRSS1, PRSS37, PRSS57, PRSS58, PRTN3, PRXL2B, PSAPL1, PSENEN, PSMB11, PSMB6, PSMG3, PSPN, PSRC1, PTF1A, PTGDR2, PTGIR, PTH2, PTK6, PTRHD1, PTTG2, PTX4, PUSL1, PVRIG, PYDC2, QRFP, RAB24, RAC3, RANGRF, RARRES2, RASD1, RASSF7, RAX2, RBMXL2, RD3L, REG1A, REG1B, REG3A, REG3G, REP15, RETN, REX1BD, RFNG, RFPL1, RFPL3, RFPL4A, RFPL4AL1, RGS9BP, RHBDL1, RHOB, RHOV, RIPK3, RLN3, RNASE1, RNASE12, RNASE13, RNASE2, RNASE3, RNASE6, RNASE7, RNASE8, RNASE9, RNASEH1, RNASEK, RNF113B, RNF133, RNF148, RNF151, RNF181, RNF186, RNF208, RNF223, RNF224, RNF225, RNF26, ROMO1, RPAP2, RPEL1, RPL10L, RPL17, RPL18A, RPL36AL, RPL41, RPL7A, RPL8, RPL9, RPLP2, RPP25L, RPRM, RPRML, RPS11, RPS12, RPS15, RPS16, RPS2, RPS21, RPS25, RPS27, RPS28, RPS3A, RPS7, RPSA, RPUSD1, RRAGA, RRS1, RTL1, RTP2, RTP4, RTP5, RXFP3, RXFP4, S100A12, S100A3, S100A6, S100A8, S100A9, S100B, S100P, S1PR4, SAA1, SAP25, SAT2, SBK2, SBK3, SBSN, SCGB1C1, SCGB1D1, SCGB1D2, SCGB1D4, SCGB2A2, SCGB3A1, SCO2, SCP2D1, SCRN2, SCT, SDF2L1, SDHAF1, SDR39U1, SEMG1, SERTAD3, SF3B5, SFN, SFT2D3, SFTPA1, SFTPA2, SH3BGRL3, SHE, SHISA2, SIGLEC12, SIGLEC14, SIT1, SIX2, SIX3, SLAMF9, SLC10A5, SLC16A11, SLC16A13, SLC18A3, SLC22A31, SLC25A1, SLC25A11, SLC25A2, SLC25A52, SLC2A4RG, SLC30A7, SLC33A2, SLC35B2, SLC35G3, SLC35G4, SLC35G5, SLC35G6, SLC39A2, SLC52A3, SLC7A4, SLPI, SLURP1, SMIM1, SMIM26, SMIM30, SMIM32, SMPD2, SMR3A, SNAPC2, SNRNP27, SOCS3, SOFU1, SOHLH1, SOWAHB, SOX12, SOX14, SOX18, SOX8, SP5, SPAAR, SPACA4, SPATA19, SPATA25, SPATA46, SPEM1, SPEM2, SPINK14, SPINK7, SPINT4, SPMIP10, SPMIP9, SPPL2C, SPRED3, SPRR1A, SPRR1B, SPRR2A, SPRR2D, SPRR2F, SPRR2G, SPRR3, SPRR4, SPZ1, SRARP, SRP19, SRSF8, SSNA1, SST, SSTR4, STH, STMN3, STPG3, STUB1, SULT1A2, SUMO4, SYCN, SYNGR2, SYNGR3, TAAR1, TAAR2, TAAR5, TAAR6, TAAR8, TAAR9, TACSTD2, TAF7, TAL2, TAS1R3, TAS2R10, TAS2R13, TAS2R16, TAS2R19, TAS2R20, TAS2R3, TAS2R30, TAS2R31, TAS2R39, TAS2R4, TAS2R40, TAS2R41, TAS2R42, TAS2R43, TAS2R46, TAS2R5, TAS2R50, TAS2R60, TAS2R7, TAS2R8, TAS2R9, TAX1BP3, TBCC, TCAP, TCIM, TCL1A, TEDDM1, TEKTIP1, TEX19, TEX44, TEX47, TEX51, TFF1, TFF2, TFF3, TGFBR3L, THAP11, THAP7, THOC6, THRSP, TIGD1, TIGD2, TIGD5, TIMM13, TLCD2, TLNRD1, TLX3, TMED9, TMEM102, TMEM107, TMEM114, TMEM121B, TMEM129, TMEM141, TMEM147, TMEM158, TMEM160, TMEM174, TMEM176A, TMEM185B, TMEM190, TMEM203, TMEM210, TMEM215, TMEM225, TMEM229A, TMEM238, TMEM239, TMEM240, TMEM250, TMEM256, TMEM259, TMEM263, TMEM278, TMEM52, TMEM81, TMEM86B, TMEM88, TMEM89, TMEM95, TMSB10, TMT1B, TMUB1, TNFRSF13C, TNFRSF17, TNFRSF18, TNFRSF4, TNFRSF6B, TNFSF13, TNNI2, TNP1, TNP2, TOMM22, TOMM6, TOR1AIP2, TPSAB1, TPSB2, TPSD1, TPSG1, TRAM1L1, TRAPPC1, TRAPPC2L, TRAPPC5, TRIAP1, TRIML1, TRMT112, TRPT1, TSEN2, TSEN34, TSHB, TSPO2, TSPYL1, TSPYL5, TSPYL6, TSR3, TSSC4, TSSK1B, TSSK2, TSSK4, TSTD1, TTC9B, TUBA3C, TUBA3D, TUBB2A, TUBB4B, TUSC1, TXNDC17, TXNDC2, U2AF1L4, UBB, UBE2M, UBL4B, UBL5, UBQLN3, UBQLNL, UCN, UFSP1, ULBP3, UQCR10, UQCRQ, URM1, USE1, USP17L1, USP17L2, USP17L24, USP17L25, USP17L26, USP17L27, USP17L28, USP17L29, USP17L3, USP17L30, USP17L4, USP17L7, USP17L8, UTF1, UTS2R, VENTX, VGF, VHLL, VMO1, VN1R1, VN1R2, VN1R4, VPREB1, VPREB3, VPS37D, WFDC10A, WFDC12, XCL2, YDJC, ZBED2, ZBTB42, ZCCHC3, ZFAND2A, ZNF138, ZNF280A, ZNF414, ZNF419, ZNF443, ZNF524, ZNF579, ZNF593, ZNF669, ZNF778, ZNF80, ZNF830, ZNHIT2, ZNRF4, ZSCAN5B
Column: 41467_2020_20087_MOESM11_ESM.xlsx-Supplementary_Data_8B-Genes_withSNPs_all_SNPs_10kb
Caption: S-LDSC. We determined that the non-coding annotations retained the bulk of the overall signals (**8**)  Supplementary Dataset 8

Paper: PMC7721881 (part 9 of 81)
